Paper: PMC6739925
Gene lists read by software from the paper's tables and supplementary files (Rummagene). Names were converted to human gene symbols, whatever the organism studied; row order is not kept.

Column: 12881_2019_880_MOESM6_ESM.docx-0-Gene
Caption: calcium-related proteins (n = 48, p = 1.2E-7) (Additional file 5 and Additional file **6**)  Table S2. Germline variants related calcium binding and transporting. All of the germline line variants related to calcium binding and transporting were listed here with annotations on whether it is cancer related and its gene function. (DOCX 34 kb)
Genes (45): WFS1 PKD1L2 HSD17B4 THBS1 PCDH15 SHH FLG CTSC CYP11B2 CDH24 CACNA2D4 MMP25 PRKN CPT2 GALNS F5 MACF1 ITGA7 ARSH PLCD1 CDHR2 FBN1 HMCN1 SCN5A PLXNC1 SPON2 GUCY2D CD36 DRD2 TRPV1 SLX4 BEST1 NELL1 DNASE1 TTN PRSS1 CDH23 MATN4 CXCL16 F12 CBLB CGREF1 BCL10 BTK MMP7

Column: 12881_2019_Article_880.nxml--Gene
Caption: germline mutations, the largest enriched group was calcium-related proteins (n = 48, p = 1.**2**)  Germline variants related to calcium metabolismBTKCACNA2D4CD36CPT2CTSCCXCL16DRD2PKD1L2PRSS1SLX4TRPV1
Genes (11): TRPV1 PRSS1 CXCL16 BTK PKD1L2 CD36 CPT2 SLX4 CTSC DRD2 CACNA2D4
